Paper: PMC11033280 (part 4 of 5)
Source: Rummagene, which extracts columns of genes from supplementary tables. Genes are given as human symbols even where the study used another organism, and not in the table's order.

Column: 41392_2024_1804_MOESM9_ESM.xlsx-Sheet1-Unnamed_0
Genes (1886): A2M, A4GALT, AAK1, AAMDC, AATF, ABCA5, ABCC4, ABCD2, ABCD4, ABHD3, ABR, ACACA, ACACB, ACADM, ACKR3, ACOT11, ACOX1, ACSF3, ACSL4, ACTA2, ACTB, ACTC1, ACTG2, ACTL6A, ACTN1, ACTN2, ACTN4, ADAM10, ADAM19, ADAM9, ADAMTS1, ADAMTS2, ADAMTS5, ADAP2, ADARB1, ADCY9, ADGRA2, ADGRE5, ADGRF5, ADGRL2, ADH1B, ADH5, ADRA1A, ADRA1B, AEBP1, AEBP2, AFDN, AGFG2, AGO1, AGO3, AGO4, AGTPBP1, AHCTF1, AHCYL1, AIDA, AIG1, AK4, AK6, AK8, AKAP1, AKAP6, AKAP8, AKT2, ALDH1A1, ALDH1A2, ALKBH5, ALPK1, ALPK3, ALS2, AMFR, ANAPC5, ANAPC7, ANGEL2, ANGPT4, ANK1, ANK2, ANKFY1, ANKH, ANKHD1-EIF4EBP3, ANKRD11, ANKRD13A, ANKRD2, ANKRD27, ANKRD36B, ANKS1B, ANO2, ANOS1, ANXA2, ANXA4, ANXA5, ANXA7, AOPEP, AOX1, AP1G1, AP3S1, APBB2, APC, APCDD1, APPBP2, APTX, AQP11, ARCN1, ARHGAP21, ARHGAP23, ARHGAP24, ARHGAP25, ARHGAP28, ARHGDIB, ARHGEF10L, ARHGEF11, ARHGEF17, ARHGEF26, ARHGEF3, ARHGEF6, ARID4A, ARID5B, ARL17A, ARL3, ARL4D, ARMC2, ARMC6, ARMC9, ARMCX4, ARPC2, ARPP19, ARRDC3, ARSB, ASAP2, ASB2, ASH2L, ATAD5, ATF4, ATF7IP2, ATL3, ATOSA, ATP10A, ATP1A2, ATP1B3, ATP2B4, ATP5F1C, ATP5IF1, ATP5MG, ATP5MK, ATP6V0A1, ATP8B1, ATP8B2, ATP8B4, ATXN1, ATXN3, AVPR1A, AXL, AZIN1, AZIN2, B3GALNT2, B3GNT2, BACE2, BACH1, BAG2, BAP1, BAZ1B, BBS2, BBS4, BCAM, BCAR1, BCAS3, BCAT1, BCAT2, BCCIP, BCHE, BCL2L1, BCL9L, BCLAF1, BCOR, BCR, BFAR, BICRAL, BIN3, BIRC2, BLCAP, BLTP3B, BLVRB, BMERB1, BMP6, BMPER, BMPR1A, BMPR1B, BNIP3L, BOC, BPNT1, BRF1, BROX, BRPF3, BTBD2, C12orf75, C19orf18, C1QTNF1, C3, C5AR1, C5orf22, C6, C6orf62, C6orf89, C8orf33, CA3, CA5B, CAB39, CABP1, CACHD1, CACNA1D, CACNB1, CADPS2, CAMK1D, CAMK2G, CAMKK2, CAMLG, CAMSAP2, CAND2, CAP1, CAP2, CAPN15, CAPN2, CAPS2, CARF, CASP2, CASP4, CASQ2, CAST, CASTOR2, CASZ1, CATSPERG, CAVIN1, CBL, CC2D2A, CC2D2B, CCAR1, CCDC122, CCDC134, CCDC186, CCDC3, CCDC6, CCDC82, CCDC93, CCM2, CCNK, CCNL2, CCNY, CCSER1, CCT2, CCT5, CCZ1B, CD164, CD34, CD59, CD9, CDC7, CDH11, CDH23, CDH6, CDHR3, CDIN1, CDK14, CDK17, CDK18, CDK6, CDKL5, CDKN3, CDS2, CDYL2, CEACAM19, CEMIP2, CENPC, CEP126, CEP128, CEP20, CEP295, CEP95, CEPT1, CERS5, CERT1, CES1, CES2, CFAP161, CFAP91, CFD, CFDP1, CGNL1, CHD6, CHORDC1, CHP1, CHRM3, CHST3, CHSY1, CHTF8, CIAO1, CKM, CLCN4, CLIC4, CLMN, CLMP, CLTCL1, CLU, CMSS1, CMYA5, CNBP, CNGA1, CNN1, CNN2, CNNM2, CNOT1, CNOT11, CNOT2, CNOT4, CNOT6, CNST, CNTN4, COG3, COL14A1, COL18A1, COL1A1, COL1A2, COL24A1, COL27A1, COL4A1, COL4A2, COL4A5, COL6A2, COLGALT2, COMMD1, COPS7B, COQ4, COQ6, COQ8A, CORO2B, COX10, COX11, COX15, CPEB2, CPED1, CPNE1, CREB1, CREB3L2, CREM, CRIM1, CRIP2, CRISPLD2, CRPPA, CRTC1, CSDC2, CSF1R, CSNK1A1, CSNK1G3, CSPP1, CSRNP3, CTBP2, CTDSP1, CTDSPL, CTF1, CTNNBL1, CTNS, CTSB, CTSC, CTTNBP2, CUEDC1, CUL4B, CUX1, CWC25, CWF19L2, CXCL12, CYFIP2, CYGB, CYP1B1, CYP27A1, CYP4B1, CYP4X1, CYRIB, CYSLTR1, CYSTM1, DAB2IP, DACT3, DAG1, DAPK1, DARS1, DBF4, DCAF16, DCAF6, DCAKD, DCBLD2, DDB2, DDX24, DDX59, DEGS1, DENND5A, DGKD, DGKG, DHRS3, DHX16, DHX29, DHX34, DHX36, DHX57, DIAPH1, DICER1, DIO2, DIP2B, DIP2C, DIPK1A, DIPK2A, DIS3, DKK3, DLGAP4, DMAP1, DMD, DMGDH, DMPK, DNAAF5, DNAAF9, DNAJC27, DNAJC6, DNM1, DNM2, DNM3, DNMT1, DOCK1, DOCK10, DOCK11, DOCK3, DOCK4, DOCK5, DOCK7, DOK5, DOK6, DPF3, DPY19L2, DPYSL3, DRAM1, DRG2, DROSHA, DSTN, DSTYK, DTNA, DTWD2, DUSP11, DUSP16, DYM, DYNC1I1, DYNC1LI2, DYNC2H1, DYNLRB1, DYSF, DZIP1L, E2F3, EAPP, ECD, ECHDC1, ECI2, ECSIT, EDA, EDIL3, EEPD1, EFCAB14, EFCAB7, EFCC1, EFHC1, EFHC2, EFHD1, EFNA5, EFTUD2, EGR1, EHBP1, EHBP1L1, EHD1, EIF2AK2, EIF2D, EIF2S3, EIF3J, EIF4G3, EIF5, EIF5B, EIPR1, ELF1, ELL, ELL2, ELMOD3, ELN, EML1, EML2, EMSY, ENAH, ENOSF1, ENPEP, ENPP1, ENTPD1, EOGT, EPAS1, EPB41, EPB41L4A, EPHA6, EPM2A, EPRS1, ERBB4, ERCC1, ERCC3, ERGIC1, ERGIC2, ERLEC1, ERMP1, ERP29, ERP44, ESAM, ESR1, ESRRA, ESYT2, ETF1, ETHE1, ETS2, ETV6, EVC2, EVI2B, EXOC2, EXOC5, EXOSC6, EXT1, EYA3, FADS3, FAM107B, FAM110B, FAM114A1, FAM114A2, FAM13A, FAM162A, FAM168B, FAM20A, FAM20C, FAM222B, FAM3A, FAP, FAS, FASTKD2, FBH1, FBLN2, FBRSL1, FBXL12, FBXL7, FBXO16, FBXO21, FBXO28, FBXO32, FBXO40, FBXO8, FBXW4, FCGRT, FCHO2, FEM1B, FEZ2, FGD4, FGD5, FGF11, FGF14, FHIP2A, FHIT, FHL5, FHOD3, FILIP1, FKBP15, FKBP8, FKTN, FLNA, FLNB, FLOT1, FLRT2, FMN1, FMO2, FMO4, FN1, FNBP1L, FNBP4, FNDC3B, FOSL2, FOXJ2, FOXK2, FOXRED1, FRG1, FRK, FRMD4A, FRMD5, FRMD6, FRRS1, FRY, FRYL, FSTL4, FUBP3, FUS, FYCO1, FZD6, GABARAPL1, GABPB1, GALK2, GALNT15, GALNT17, GALNT18, GALNT7, GANC, GAR1, GASK1B, GATAD2B, GATM, GCFC2, GCNT2, GDPD1, GEM, GEN1, GFPT1, GIN1, GJA1, GKAP1, GLI3, GLIS1, GLRX, GLTP, GLUD1, GMEB1, GNA12, GNA13, GNA14, GNG12, GNG7, GNL3L, GOLGB1, GOLM1, GOLPH3L, GORAB, GOSR1, GPATCH2L, GPBP1, GPBP1L1, GPC6, GPD1L, GPR135, GRAMD1A, GRTP1, GSAP, GSTM3, GTF2A2, GTF2H5, GUCY1A1, GXYLT2, GYPC, GYS1, H2AZ2, HABP4, HAPLN1, HAPLN3, HAPSTR1, HAS2, HAUS2, HDAC8, HDDC2, HDGFL3, HEATR1, HEATR4, HEATR5B, HECA, HECTD1, HECTD2, HELZ, HEMK1, HHAT, HIBADH, HIBCH, HIF1A, HIF1AN, HIF3A, HIPK1, HIPK2, HIVEP1, HK1, HLF, HM13, HMCN1, HMCN2, HMG20B, HMGB1, HMGCLL1, HMGN3, HNRNPC, HNRNPF, HNRNPLL, HOOK3, HPS5, HRH2, HS2ST1, HS3ST2, HS3ST3B1, HS6ST2, HSD17B12, HSD17B2, HSDL2, HSPA13, HSPA4, HSPB1, HSPBP1, HSPG2, HTRA3, HTT, HYCC1, IAH1, IARS2, IBA57, IBTK, ICE2, ID4, IDH2, IFI16, IFRD1, IFRD2, IFT38, IFT43, IFT54, IFT81, IGFBP3, IGFBP4, IGFBP7, IGSF9B, IKBIP, IL15RA, IL16, IL17RA, IL1RAPL1, IMMP2L, IMMT, IMPA1, IMPA2, INO80, INPP5A, INSR, INTS2, INTS4, INVS, IP6K1, IP6K2, IPMK, IPO13, IPO8, IQCB1, IQCH, IQCJ-SCHIP1, IQSEC2, IRAG1, IRF3, IRS2, ISYNA1, ITGA3, ITGA7, ITGA8, ITGAE, ITGB1BP2, ITGB5, ITPK1, ITPKC, ITPR3, ITPRID2, ITPRIP, ITSN2, JADE1, JADE2, JAG1, JAK2, JAM3, JAZF1, JMJD4, JMJD6, JPH1, JPH2, JRK, KANK2, KAT8, KCNAB1, KCNIP1, KCNMA1, KCNQ4, KCTD2, KCTD8, KDELR1, KDM2B, KDM4B, KDM5C, KHDRBS3, KIAA1217, KIAA1671, KIAA1755, KIAA1958, KIF13A, KIF1B, KIF1C, KIRREL3, KLF15, KLF6, KLHL12, KLHL18, KLHL20, KLHL22, KLHL26, KLHL5, KLHL7, KLRD1, KMT5A, KPNA5, KRCC1, KSR1, KYAT3, L3MBTL4, LAMA5, LAMP2, LAMTOR1, LARGE1, LARP1B, LARP7, LASP1, LBH, LCLAT1, LDAH, LDLR, LDLRAD4, LDLRAP1, LEPR, LGR6, LHFPL2, LIFR, LIMCH1, LIMS2, LIPA, LITAF, LMAN2, LMBRD2, LMCD1, LMF1, LMNA, LMO4, LMOD1, LPCAT2, LPGAT1, LPP, LRCH1, LRIG2, LRP11, LRP12, LRP4, LRP5, LRRC28, LRRC4C, LRRC8B, LRRTM4, LSAMP, LSG1, LSM12, LSP1, LTBP1, LTBP2, LTBP4, LURAP1L, LUZP1, LYPLA1, LZTR1, MACF1, MACROD2, MACROH2A1, MAEA, MAFK, MAGI1, MAML1, MAML3, MAN2A1, MAOB, MAP1S, MAP2, MAP3K20, MAP3K7, MAP3K8, MAP4, MAP4K4, MAP7, MAPK11, MAPK1IP1L, MAPK9, MAPKAPK2, MARCHF5, MARCKS, MAT2A, MAX, MB21D2, MBD5, MBNL1, MBNL2, MBOAT1, MBP, MBTPS1, MCAM, MCC, MCCC2, MDN1, MECR, MED13L, MED23, MED25, MED9, MEDAG, MEF2C, MEGF9, MEIS3, MEOX1, MESD, METTL15, METTL22, METTL24, MFAP5, MFHAS1, MFSD8, MGAT3, MGAT4A, MGP, MGRN1, MGST2, MGST3, MICAL2, MICAL3, MINDY3, MIPOL1, MIS18BP1, MKRN1, MLH1, MLIP, MLKL, MME, MMP2, MOB1B, MOB2, MOCS1, MORC3, MORF4L2, MOSMO, MOXD1, MPG, MPHOSPH10, MPP3, MPP7, MPPE1, MPPED2, MPRIP, MRAS, MRPL13, MRPL55, MRPS18C, MRPS9, MRTFA, MSH3, MSRB3, MT-ND4L, MT-ND6, MTERF2, MTHFD1L, MTM1, MTMR2, MTUS1, MVB12A, MXI1, MXRA7, MYCBP2, MYEF2, MYH11, MYL6, MYLK, MYLK3, MYO10, MYO18B, MYO19, MYO1E, MYO1F, MYO6, MYO9B, MYOF, MYOM1, MYPN, MZF1, N4BP1, N4BP2L2, NAA15, NAB1, NACC2, NADK, NALF1, NAV2, NAV3, NBAS, NBEAL1, NBPF11, NBPF14, NBPF26, NBR1, NCAM1, NCAM2, NCK1, NCK2, NCS1, NDC1, NDFIP1, NDFIP2, NDRG1, NDRG2, NDST1, NDUFB1, NDUFS4, NDUFV2, NDUFV3, NEBL, NECTIN1, NEDD9, NEK4, NEK6, NEXN, NF2, NFATC2IP, NFATC3, NFIA, NFIX, NFKB1, NFU1, NHLRC2, NHS, NKRF, NLGN1, NLGN4X, NLK, NLRC5, NLRP1, NME6, NMNAT3, NOP53, NOP56, NOSTRIN, NPC1, NPHP1, NPIPA1, NPIPB15, NPIPB4, NPIPB5, NPM1, NPNT, NR4A1, NR4A2, NR4A3, NRIP1, NRK, NSF, NSMF, NT5C2, NTAN1, NTM, NTRK1, NTRK2, NTRK3, NUB1, NUDT21, NUDT4, NUP107, NUP153, NUP35, NUP42, NUPR1, NVL, OAF, OCA2, ODF2, OLA1, OPCML, OSBP2, OSBPL10, OSBPL1A, OSBPL3, OSTC, OSTM1, OTUD3, OTUD7B, OXNAD1, P3H2, PABIR3, PAIP2, PALB2, PALD1, PALLD, PALM, PAM, PANX1, PAOX, PAPPA, PARP4, PBDC1, PBLD, PBX3, PC, PCBP3, PCDH7, PCED1B, PCNX2, PCOLCE2, PCP4L1, PCYOX1, PDCD11, PDCD4, PDE10A, PDE12, PDE1A, PDE3A, PDE3B, PDE7A, PDGFA, PDGFC, PDIA3, PDK3, PDK4, PDLIM3, PDLIM5, PDLIM7, PDPN, PDS5A, PDSS2, PDZRN3, PDZRN4, PEX13, PGM2, PGM3, PGM5, PGR, PHACTR1, PHACTR2, PHRF1, PHTF2, PI4KA, PI4KB, PIAS2, PIGB, PIK3CB, PIK3R1, PILRA, PILRB, PIP5K1B, PISD, PITPNB, PKD1, PKD2, PKM, PKN1, PKN2, PKNOX2, PLA2G4A, PLA2G4C, PLA2R1, PLAC9, PLAGL1, PLCB1, PLEC, PLEKHA8, PLEKHG3, PLEKHH2, PLEKHO1, PLOD2, PLPP3, PLS3, PLSCR1, PLTP, PLXNA4, PLXNB1, PML, PMM2, PNN, PNPLA7, PODN, POLR3B, POLR3H, POM121C, PON2, POPDC2, POU2F1, POU6F1, POU6F2, PPARD, PPARG, PPFIA1, PPFIA2, PPFIA4, PPFIBP2, PPIA, PPIP5K1, PPIP5K2, PPM1A, PPM1B, PPM1D, PPM1E, PPM1G, PPM1K, PPM1L, PPP1R10, PPP1R12A, PPP1R12B, PPP1R13B, PPP1R42, PPP1R9A, PPP2R2A, PPP2R2B, PPP3CB, PPP3CC, PPP6C, PPTC7, PRDM16, PRDM2, PRELID2, PRH1, PRICKLE2, PRIM1, PRKAG2, PRKRA, PRMT9, PRPF3, PRPF39, PRPF8, PRRG4, PRRX1, PRRX2, PRUNE2, PSEN1, PSMA1, PSMD1, PSMD4, PSME4, PSMF1, PSMG1, PTBP3, PTCHD1, PTEN, PTGER4, PTGES2, PTGES3, PTGFR, PTGIR, PTPDC1, PTPN3, PTPRD, PTPRE, PTPRM, PTPRS, PTPRT, PTTG1IP, PUDP, PUM3, PUS10, PWWP2A, PXDC1, PXDNL, PXK, PXN, PYGB, PYGL, PYROXD1, QRICH1, QSOX1, QTRT1, RAB10, RAB11FIP1, RAB15, RAB20, RAB27A, RAB31, RAB3GAP2, RAB40C, RAB5B, RAB6A, RABEP1, RAC1, RAI1, RALGAPA2, RAMP1, RAMP3, RANBP2, RANBP3, RANBP9, RANGAP1, RAP1GDS1, RAP2A, RARB, RARRES1, RARS2, RASA2, RASSF3, RBAK-RBAKDN, RBFOX1, RBL2, RBM10, RBM17, RBM20, RBM24, RBM25, RBM26, RBM33, RBM41, RBM42, RBM47, RBMX, RBPJ, RBPMS, RBPMS2, RCAN2, RCC1L, RCC2, RCL1, RDH10, REEP1, RELCH, RERGL, REXO4, RFT1, RFX2, RFX8, RGS12, RGS22, RHBDL3, RHEB, RHOT2, RICTOR, RIDA, RIN3, RINT1, RIOK1, RIPK1, RIPOR1, RIPOR2, RNASEH2B, RNF150, RNF152, RNF168, RNF170, RNF185, RNF215, RNF216, RNF217, RNF220, RNF38, RNF41, ROGDI, ROR1, ROR2, RPAP3, RPGR, RPL29, RPS27L, RPS6KA2, RPS6KA3, RPS6KA4, RPTOR, RRBP1, RRM1, RSBN1L, RSRC1, RSRP1, RTCB, RTF2, RTN3, RTN4, RUNX2, RUSC2, RUVBL1, RYBP, RYR2, S100A4, SACK1B, SACS, SAMD4A, SAMTOR, SAP130, SARM1, SBNO2, SBSPON, SC5D, SCAI, SCAP, SCARB2, SCART1, SCFD2, SCN5A, SCP2, SDC4, SDK1, SEC11A, SEC24D, SECISBP2, SELENOF, SELENOT, SELENOW, SEMA3C, SENP7, SEPHS1, SEPTIN4, SEPTIN6, SEPTIN9, SERINC5, SERPINF1, SERPINI2, SERTAD2, SESTD1, SET, SETD7, SETD9, SF3B3, SFT2D1, SFXN2, SFXN3, SGCD, SGCG, SGK3, SGMS2, SGO2, SGPL1, SH3PXD2A, SH3RF3, SHISA5, SHLD2, SHROOM3, SHROOM4, SIK3, SIN3A, SIPA1, SIPA1L1, SIPA1L2, SIPA1L3, SIRT5, SKI, SKIL, SKP1, SLAIN2, SLC10A7, SLC12A9, SLC16A1, SLC16A7, SLC17A5, SLC20A2, SLC22A3, SLC23A2, SLC25A16, SLC25A23, SLC25A27, SLC25A32, SLC25A36, SLC25A53, SLC2A13, SLC2A9, SLC30A4, SLC30A6, SLC30A7, SLC35D2, SLC35D4, SLC35E4, SLC35G2, SLC38A1, SLC38A11, SLC38A2, SLC43A1, SLC45A4, SLC49A4, SLC4A4, SLC4A7, SLC6A1, SLC6A9, SLC7A2, SLC7A5, SLC7A6, SLC7A6OS, SLC7A8, SLC8A1, SLC9A8, SLC9C2, SLCO5A1, SLF2, SLFN11, SLIT3, SLMAP, SMAD2, SMAD5, SMAD7, SMARCAD1, SMARCD3, SMCHD1, SMIM19, SMIM31, SMOC2, SMTN, SMURF1, SMYD3, SNAP47, SNAPC1, SNRK, SNRNP200, SNRNP35, SNRNP70, SNRPC, SNTB1, SNTB2, SNU13, SNX13, SNX24, SNX29, SNX32, SNX7, SNX8, SNX9, SOBP, SON, SORBS1, SORBS2, SORBS3, SORT1, SOX6, SP1, SP100, SPAG16, SPARCL1, SPATS2, SPDYA, SPDYE16, SPEG, SPG11, SPG7, SPINDOC, SPON1, SPTB, SPTLC2, SRA1, SRBD1, SRD5A3, SRGAP1, SRL, SRP9, SRPK1, SRSF3, SRSF9, SS18, SSBP2, SSBP3, SSR2, ST3GAL4, ST3GAL6, ST6GAL1, ST6GAL2, ST6GALNAC3, ST7, ST8SIA1, ST8SIA4, STAC, STAM, STARD13, STAT4, STAU2, STEAP1B, STIM2, STK17B, STK24, STK33, STK38L, STMP1, STRADA, STX12, STX5, STX8, STXBP1, STXBP5, SUGCT, SULF1, SUN1, SUPT3H, SUPT5H, SUSD5, SUSD6, SVIL, SYBU, SYNCRIP, SYNE1, SYNE3, SYNM, SYNPO, SYPL2, SYTL4, TAC4, TACC1, TACC2, TADA2A, TAF15, TAF6L, TAGLN, TAGLN2, TAMM41, TANC1, TANK, TARS1, TARS3, TASOR2, TATDN1, TATDN3, TAX1BP1, TBC1D12, TBC1D17, TBC1D23, TBK1, TBL1X, TBX19, TBX20, TC2N, TCF7L1, TCP11L1, TDRP, TEAD3, TEAD4, TECRL, TENT4A, TENT4B, TFDP2, TFPI, TFPI2, TGFBI, TGM2, TGOLN2, THBS1, THNSL2, THRB, THSD1, THUMPD1, TIAL1, TIAM1, TIAM2, TIMP1, TIMP2, TJAP1, TJP1, TMC6, TMED5, TMED8, TMEM108, TMEM131, TMEM131L, TMEM150C, TMEM161B, TMEM181, TMEM214, TMEM248, TMEM259, TMEM38A, TMEM38B, TMEM51, TMEM64, TMEM65, TMEM98, TMLHE, TMOD1, TMOD3, TMT1A, TNC, TNFAIP2, TNFAIP6, TNFAIP8, TNFRSF10B, TNFRSF21, TNFSF10, TNIK, TNKS2, TNNC1, TNNI3, TNNT2, TNRC18, TNS2, TNXB, TOB2, TOR1AIP1, TOX2, TOX4, TP63, TPM1, TPM2, TPM4, TPR, TRABD2B, TRAK1, TRAPPC13, TRAPPC3, TRAPPC6B, TRIM13, TRIM21, TRIM23, TRIM33, TRIM4, TRIM63, TRIO, TRIP4, TRIQK, TRMT11, TRMT1L, TRMT9B, TRPC1, TRPC4, TRPC6, TSC2, TSC22D2, TSC22D3, TSLIG1, TSPAN3, TSPAN4, TTC33, TTC7B, TTL, TTLL1, TTLL4, TTLL7, TTN, TUBGCP2, TUSC3, TUT7, TWIST2, TWSG1, TXLNA, TXNDC11, TXNL1, TXNRD1, TXNRD2, TYW3, UBE2B, UBE2E1, UBE2H, UBE2N, UBE2Q2, UBE3A, UBE4A, UBR5, UBTF, UGGT2, UHRF2, ULK2, ULK4, UNC13B, UNG, UPF3A, UPP2, URB1, URI1, USF2, USHBP1, USO1, USP10, USP13, USP22, USP33, USP48, UTY, UVRAG, VASH2, VASP, VIM, VIPR2, VMP1, VPS13A, VPS13D, VPS16, VPS29, VPS35L, VPS4A, VPS52, VRK2, VSIG10, VTA1, WARS1, WASF3, WASHC1, WBP1L, WDFY2, WDPCP, WDR1, WDR20, WDR45B, WDR47, WDR49, WDR53, WDR82, WFDC1, WFDC2, WIPF1, WNK1, WNT2B, WT1, WTIP, WWOX, XG, XKR6, XPO6, XPOT, XRCC4, XXYLT1, XYLB, YAP1, YARS1, YARS2, YBX3, YES1, YJU2, YJU2B, YTHDF1, YTHDF3, ZBTB16, ZBTB20, ZBTB24, ZBTB7C, ZC3H3, ZC3H7B, ZC4H2, ZCCHC24, ZCCHC7, ZDHHC14, ZEB2, ZFAND6, ZFC3H1, ZFP14, ZFPM1, ZFPM2, ZFYVE28, ZKSCAN1, ZMIZ1, ZMYM2, ZMYM5, ZMYND11, ZNF133, ZNF134, ZNF146, ZNF154, ZNF212, ZNF234, ZNF260, ZNF266, ZNF274, ZNF292, ZNF30, ZNF331, ZNF337, ZNF346, ZNF398, ZNF432, ZNF438, ZNF44, ZNF440, ZNF445, ZNF451, ZNF462, ZNF487, ZNF516, ZNF528, ZNF540, ZNF546, ZNF559-ZNF177, ZNF563, ZNF568, ZNF573, ZNF577, ZNF600, ZNF611, ZNF621, ZNF654, ZNF682, ZNF697, ZNF706, ZNF717, ZNF737, ZNF761, ZNF765, ZNF780B, ZNF800, ZNF821, ZNF831, ZNF841, ZNHIT6, ZNRF3, ZRANB2, ZRANB3, ZSCAN18, ZZEF1

Column: 41392_2024_1804_MOESM10_ESM.xlsx-Sheet_1-gene
Genes (1082): A2M, AAMDC, ABCA10, ABCA6, ABCA8, ABCA9, ABCC1, ABCD3, ABHD3, ABI3BP, ABLIM1, ABLIM3, ACER2, ACKR3, ACOT11, ACSL1, ACSL3, ACSL4, ACSM3, ACSS1, ACTG1, ACTN1, ACVR1, ACYP1, ADAM12, ADAM17, ADAM19, ADAMTS1, ADAMTS12, ADAMTS3, ADAMTS4, ADAMTS5, ADAMTS6, ADAMTSL1, ADAMTSL2, ADAMTSL3, ADAMTSL4, ADCY3, ADCY5, ADCY9, ADD3, ADGRB3, ADGRD1, ADGRE2, ADGRG2, ADGRL3, ADH1B, ADHFE1, ADPRHL1, ADRA1B, AEBP1, AFAP1, AFDN, AFF3, AHNAK, AKT3, ALDH1A2, ALDH1A3, ALDH6A1, ALDH7A1, AMOTL1, AMPH, ANAPC16, ANGPT1, ANKH, ANKRD1, ANKRD10, ANKRD44, ANKS1B, ANO1, ANO5, ANO6, ANOS1, ANTXR1, ANTXR2, ANXA2, AOPEP, AOX1, APBA1, APBB1IP, APBB2, APOD, APOE, APP, ARHGAP10, ARHGAP18, ARHGAP21, ARHGAP22, ARHGAP24, ARHGAP26, ARHGAP42, ARHGEF10L, ARHGEF26, ARHGEF28, ARHGEF40, ARL15, ARMC9, ARSJ, ART4, ASAP2, ATG13, ATOSA, ATP13A3, ATP1A2, ATP1B3, ATP2B4, ATP8B1, AUTS2, AXL, AZIN2, B4GALT1, B4GALT5, BAG2, BCAT1, BCL2, BCL6, BCR, BGN, BHLHE40, BICC1, BICD1, BICDL1, BMERB1, BMPER, BMPR2, BNC2, BOC, C1GALT1, C1QTNF1, C1RL, C1orf21, C3, C7, C8orf34, CACNA2D1, CACNA2D3, CACNB2, CADM1, CALCOCO2, CALCRL, CALD1, CALU, CAMK1D, CAMK2D, CASK, CASTOR2, CATSPERB, CCBE1, CCDC102B, CCDC68, CCDC80, CCN1, CCN2, CCND3, CCNH, CD34, CD36, CD38, CD44, CD55, CD58, CD9, CD99, CDC42EP4, CDH11, CDH13, CDH19, CDK14, CDK8, CECR2, CELF2, CEP152, CFD, CFH, CHRM2, CHST11, CHST7, CHST9, CHSY1, CHSY3, CILP, CLIC4, CLIP1, CLMN, CLSTN2, CLTCL1, CMIP, CMKLR1, CMKLR2, CMYA5, CNN3, CNOT2, CNTN4, CNTNAP2, COL12A1, COL14A1, COL15A1, COL18A1, COL1A1, COL1A2, COL24A1, COL27A1, COL28A1, COL3A1, COL4A1, COL4A2, COL4A3, COL4A4, COL5A2, COL5A3, COL6A3, COL6A6, COL8A1, COLEC12, COLGALT2, COQ5, CP, CPEB3, CPM, CPNE8, CRACD, CREB3L2, CREB5, CRISPLD2, CRLF1, CRY1, CSGALNACT1, CTNNA3, CTSC, CUEDC1, CUL1, CXCL12, CYFIP2, CYP1B1, CYP4B1, CYP4Z1, CYP7B1, CYSLTR2, CYTH3, DAAM1, DAB2IP, DACH1, DACT2, DAPK1, DBN1, DCLK1, DCN, DDAH1, DDHD1, DDR2, DDX60L, DENND1A, DENND2A, DENND2B, DENND5A, DEPTOR, DES, DGKB, DGKG, DGKI, DGLUCY, DHTKD1, DIAPH1, DIAPH2, DIO2, DIP2B, DIPK1A, DISC1, DLC1, DLG1, DLGAP4, DMD, DNM1, DOC2B, DOCK4, DOCK5, DOCK6, DOCK8, DOK5, DOK6, DPT, DPYSL2, DPYSL3, DRC8, DSCAML1, DST, DTNA, DYNC1I1, EBF1, EBF3, ECE1, ECHDC2, EDA, EDIL3, EDNRA, EDNRB, EEA1, EEF2K, EEIG2, EFCC1, EFEMP1, EFHD1, EFNA5, EGFR, EGLN3, EGR1, EHBP1, ELAPOR2, ELF2, ELL2, ELN, ELOVL2, ELOVL6, EMB, EMILIN2, EMP2, EMP3, ENAH, ENG, ENOSF1, EPAS1, EPB41L3, EPHA3, EPS8, ESRRG, ETHE1, ETV6, EVL, EXT1, EYA1, EYA2, EZH1, EZR, F2R, FAM13C, FAM163A, FAM171A1, FAM20A, FAM20C, FAP, FARP1, FAXDC2, FBLIM1, FBLN1, FBLN2, FBLN5, FBN1, FBXL2, FBXL7, FBXO32, FBXO42, FCHSD2, FER, FGD4, FGD5, FGF12, FGF14, FGF2, FGF7, FHL2, FHOD3, FIGN, FKBP5, FLNB, FLOT1, FLRT2, FMNL2, FMNL3, FMO2, FN1, FNDC3B, FNIP2, FOXN3, FOXO3, FOXP2, FREM1, FRMD3, FRMD4A, FRMD4B, FRMD6, FRY, FSTL1, FUT8, FYN, GAB1, GAB2, GALNT10, GALNT15, GALNT17, GALNT2, GALNT7, GALR1, GAREM1, GAS7, GASK1B, GATAD2A, GBE1, GCNT2, GEM, GFPT2, GFRA1, GGT5, GHR, GLI2, GLI3, GLIPR2, GLIS1, GMDS, GNA14, GNAQ, GNG2, GNG7, GPC6, GPCPD1, GPM6B, GPRC5A, GPSM2, GPX3, GREB1L, GRK5, GRM5, GTF2IRD2B, GUCY1A2, GXYLT2, HAS1, HAS2, HDAC5, HDAC7, HDAC9, HDGFL3, HEATR5A, HECTD2, HEG1, HEYL, HGF, HIF3A, HIVEP2, HK1, HMCN1, HMCN2, HMGCLL1, HNRNPF, HRH1, HS3ST3A1, HS6ST2, HTR4, HTRA3, HUNK, ICA1L, IER3, IFI16, IGF1, IGFBP4, IGFBP5, IGFBP6, IGFBP7, IGSF9B, IL15RA, IL1R1, IL1RAPL1, IL4R, IL6R, IL6ST, INHBA, INSR, IQCJ-SCHIP1, IQGAP1, IQGAP2, ITGA1, ITGA11, ITGA5, ITGA9, ITGAV, ITGB1, ITGBL1, ITIH5, ITPR1, ITPR3, JAG1, JARID2, JPH2, JUN, JUNB, JUP, KALRN, KANK1, KAT2B, KAZN, KCNAB1, KCND2, KCND3, KCNIP1, KCNS3, KCNT2, KCTD8, KDM4B, KHDRBS3, KIAA0040, KIAA1217, KIAA1671, KIAA1755, KIF13B, KIRREL1, KIRREL3, KITLG, KLF12, KLF2, KLF3, KLHL13, KLHL24, KLHL25, KLHL29, KREMEN1, KSR1, LAMB1, LAMC1, LDB3, LDHA, LDLR, LDLRAD3, LDLRAD4, LEPR, LGMN, LHFPL2, LHFPL6, LIFR, LIMS1, LIPH, LITAF, LMNA, LMOD1, LMX1A, LOXL1, LOXL2, LPP, LRP1, LRRC4C, LRRTM4, LSAMP, LSP1, LTBP1, LTBP2, MACROD2, MAMDC2, MAML2, MAML3, MAN1A1, MAN2A1, MAP1B, MAP2, MAP2K6, MAP3K1, MAP3K5, MARCHF3, MAST2, MAST4, MATN2, MAVS, MB, MB21D2, MBP, MCF2L2, MCUB, MEDAG, MEF2A, MEOX1, MEOX2, MERTK, MFAP5, MFGE8, MGAT5, MGLL, MGP, MGST1, MICAL2, MID1, MIDN, MITF, MLH3, MLIP, MME, MOB3B, MOXD1, MRC2, MSN, MT-ATP6, MT-CO1, MT-CO2, MT-CO3, MT-CYB, MT-ND3, MT-ND5, MTHFD1L, MTSS1, MTUS1, MUSK, MXI1, MXRA5, MYBPC3, MYH10, MYH7, MYH7B, MYH9, MYO10, MYO1B, MYO1D, MYO1E, MYO9B, MYOF, MYOM1, MYOM2, MYOM3, MYOZ2, NALF1, NAMPT, NAV1, NAV2, NAV3, NCALD, NCAM2, NCKAP5, NCOA2, NCOR2, NDUFAF2, NDUFAF6, NEBL, NEDD9, NEGR1, NEK6, NEXN, NFASC, NFATC1, NFIA, NFIB, NGF, NHS, NHSL1, NIBAN1, NID1, NID2, NINJ2, NIPSNAP2, NLGN1, NLGN4X, NLGN4Y, NLRC5, NNMT, NOVA1, NOX4, NPAS2, NPAS3, NPEPPS, NPRL3, NR4A1, NR4A2, NR4A3, NRG3, NRK, NRP1, NRXN3, NT5C2, NTM, NTN4, NXN, OBSCN, OGDH, OLFM2, OPHN1, OSBPL10, OSBPL6, OSBPL9, OSMR, PACRG, PACS1, PALLD, PALM, PALM2AKAP2, PAM, PAMR1, PAPSS2, PAQR5, PARD3B, PARM1, PATJ, PBX3, PCDH9, PCED1B, PCNX2, PCOLCE2, PCSK5, PDE10A, PDE1A, PDE3B, PDE4B, PDE4D, PDE5A, PDE7B, PDGFA, PDGFC, PDGFD, PDGFRB, PDGFRL, PDK3, PDLIM3, PDLIM7, PDPN, PDPR, PDZD2, PDZRN3, PDZRN4, PEAK1, PGAP1, PGM2L1, PHLDB2, PHLPP1, PICALM, PID1, PIK3IP1, PIK3R1, PITPNC1, PKNOX1, PKNOX2, PKP2, PLA2G2A, PLA2G5, PLAC9, PLCB1, PLCB4, PLCE1, PLCH1, PLCL1, PLCXD3, PLD1, PLEKHG1, PLEKHH2, PLEKHM2, PLEKHM3, PLIN2, PLOD1, PLOD2, PLPP1, PLPP7, PLSCR1, PLSCR4, PLXDC1, PLXDC2, PLXNA2, PLXNA4, PMEPA1, PNPLA7, POSTN, PPARG, PPFIBP1, PPM1B, PPM1K, PPM1L, PPP1R12B, PPP1R13B, PPP3CA, PREX2, PRICKLE1, PRICKLE2, PRKAG2, PRKCH, PRKD1, PROCR, PROS1, PRPSAP1, PRR16, PRR5L, PRRX1, PRRX2, PSD3, PTEN, PTGFR, PTGFRN, PTGIR, PTGIS, PTN, PTPRD, PTPRE, PTPRG, PTPRS, PTPRT, PXDC1, PXDN, PXDNL, PXN, QSOX1, RAB27A, RAB31, RAB8B, RAD51B, RAD9A, RADIL, RAI2, RALGPS2, RANBP3L, RAPGEF1, RAPGEF4, RARRES1, RASAL2, RASSF8, RBFOX1, RBM20, RBMS1, RBPMS, RCAN2, RCSD1, RERE, RERG, RETREG1, REV3L, RFTN1, RFTN2, RGL1, RHOA, RHOBTB3, RHOJ, RHOU, RHPN2, RILPL1, RIPOR3, RNF115, RNF144A, RNF152, RNF24, ROBO1, ROR1, ROR2, RORA, RPH3AL, RPS6KA2, RPS6KA3, RRBP1, RSRP1, RTN4, RUNX1, RUNX1T1, RUNX2, RYR2, S100A11, SAMD4A, SAMD5, SAMHD1, SASH1, SCARA5, SCMH1, SCN5A, SCN7A, SDC2, SDCBP, SDK1, SDK2, SEMA3C, SEMA5A, SEPTIN11, SEPTIN6, SERINC5, SERPINE1, SERPINE2, SESTD1, SETBP1, SEZ6L, SGCD, SGCG, SGIP1, SGMS1, SH2B1, SH3BP5, SH3D19, SH3PXD2A, SH3PXD2B, SH3RF3, SHISA6, SHROOM4, SIPA1L1, SKIL, SLC16A12, SLC16A2, SLC16A7, SLC1A1, SLC1A3, SLC20A1, SLC24A2, SLC25A12, SLC2A13, SLC2A3, SLC35D4, SLC35G2, SLC37A3, SLC38A2, SLC43A2, SLC44A1, SLC44A5, SLC4A4, SLC4A7, SLC8A1, SLCO2B1, SLCO3A1, SLIT2, SLIT3, SMIM14, SMIM3, SMOC2, SMURF2, SNCAIP, SNED1, SNRPN, SNTB1, SNX24, SOBP, SORBS1, SORCS1, SOX5, SOX6, SPARCL1, SPATA6, SPECC1, SPHKAP, SPOCK1, SPON1, SPRED1, SPSB1, SREBF2, SRGAP2, SRL, SRPX, SRPX2, SSH1, SSH2, ST3GAL1, ST6GAL1, ST8SIA1, STARD9, STAT3, STEAP2, STEAP4, STK10, STK17A, STK17B, STK32B, STK38L, STON2, STOX2, STXBP6, SULF1, SULF2, SUSD1, SVEP1, SVIL, SYBU, SYNE1, SYTL2, SYTL4, TACC1, TACC2, TANC1, TANC2, TBC1D12, TBC1D4, TBX20, TC2N, TCEAL4, TCF4, TCF7L2, TECRL, TENM1, TENM2, TENM4, TENT5A, TFDP2, TGFB1, TGFB2, TGFBR1, TGFBR2, TGFBR3, TGM2, THBS1, THBS2, THBS4, THSD7A, TIAM1, TIMP1, TIMP2, TIMP3, TLE2, TLL2, TLN2, TMEFF2, TMEM108, TMEM131L, TMEM132C, TMEM144, TMEM150C, TMEM178B, TMEM217, TMEM233, TMEM87B, TMTC1, TMTC2, TNC, TNFAIP6, TNFRSF19, TNFSF14, TNIK, TNNI3, TNNT2, TNRC6B, TNS1, TNS3, TNXB, TOM1L2, TOP6BL, TPCN1, TPM1, TPM4, TPST1, TRAF3, TRDN, TRERF1, TRHDE, TRIM54, TRIM9, TRMT9B, TRPS1, TSC22D3, TSHZ2, TSHZ3, TSLIG1, TSPAN9, TTC7A, TTN, TWIST2, TXNRD1, UACA, UAP1, UBASH3B, UBE2E2, UBE4B, UCK2, UGCG, UGDH, UGP2, ULK1, UNC5B, UNKL, USP33, USP54, UST, UTRN, VASH2, VAV2, VAV3, VCAN, VEGFA, VEGFC, VIT, VPS36, WDFY2, WDR59, WNK1, WNK2, WNK3, WWTR1, XRN1, XYLT1, ZBTB16, ZBTB20, ZBTB7C, ZDHHC14, ZEB1, ZER1, ZFHX3, ZFP36L2, ZHX3, ZMIZ1, ZNF331, ZNF365, ZNF423, ZNF521, ZSWIM4

Column: 41392_2024_1804_MOESM11_ESM.xlsx-Sheet1-gene_short_name
Genes (582): ABCA10, ABCA6, ABCA9, ABCC9, ABHD5, ABI3BP, ABLIM1, ABLIM3, ACKR3, ACSM3, ACTN1, ADAM12, ADAM17, ADAM19, ADAMTS1, ADAMTS10, ADAMTS12, ADAMTS3, ADAMTS4, ADAMTS5, ADAMTS6, ADCY1, ADCY3, ADGRB3, ADGRD1, ADGRL3, ADH1B, ADRA1B, AEBP1, AFF3, AGMO, ALDH1A3, ALDH6A1, AMOTL1, ANGPT1, ANKRD10, ANKRD44, ANKS1B, ANO1, ANO6, ANTXR2, ANXA5, AOPEP, AOX1, APBB1IP, ARAP2, ARHGAP22, ARHGAP29, ARHGAP31, ARHGAP32, ARHGEF26, ARHGEF40, ARL15, ARMC9, ASAP2, ASAP3, ASTN2, ATOSA, ATP10D, ATP8B1, AZIN2, B4GALNT3, BCAR3, BCAT1, BCL6, BCR, BEND7, BGN, BICC1, BICD1, BMERB1, BMP2K, BMPER, BMPR2, BNC2, C1QTNF1, C1orf21, C3, C7, C8orf34, CACNA2D1, CADM1, CAMK1D, CAMK2D, CARHSP1, CASK, CATSPERB, CCBE1, CCDC80, CCN2, CD38, CD44, CD58, CD9, CDC42EP4, CDH11, CDH19, CDK8, CELF2, CFD, CFH, CHD9, CHST9, CHSY3, CLMN, CMKLR1, CMTM7, CMTM8, CMYA5, CNN3, CNTNAP2, COL12A1, COL14A1, COL18A1, COL1A1, COL1A2, COL24A1, COL27A1, COL28A1, COL3A1, COL4A3, COL4A4, COL6A3, COL6A6, COL8A1, COLGALT2, CORO1C, CP, CPNE8, CRACD, CREB3L2, CREB5, CRISPLD2, CRLF1, CTSC, CUEDC1, CYP1B1, CYP4B1, CYP4X1, CYP7B1, CYSLTR2, CYTH3, DAAM1, DAB2IP, DACH1, DAPK1, DCLK1, DCN, DDAH1, DDR2, DENND2A, DENND2B, DEPTOR, DGKB, DGKH, DGKI, DIAPH2, DIO2, DLG1, DOC2B, DOCK1, DOCK4, DOCK5, DOCK6, DOK5, DPT, DPYSL3, DSCAML1, DYNC1I1, EBF1, EDA, EDIL3, EDNRA, EDNRB, EEA1, EEF2K, EFHD1, EFNA5, EFR3A, EHBP1, ELAPOR2, ELN, ENAH, ENG, EPHA3, EPS8, EVL, EXT1, EYA1, EYA2, EZR, F2R, FAM107B, FAM171A1, FAM20C, FAP, FAT1, FAXDC2, FBLN5, FBXL7, FGD4, FGF14, FGF7, FKBP5, FLRT2, FMNL2, FMNL3, FMO2, FN1, FNDC3B, FOXP1, FREM1, FRMD4A, FRMD4B, FUT8, GAB2, GALNT15, GALNT16, GAS7, GEM, GFPT2, GFRA1, GHR, GLCE, GLI2, GMDS, GNA14, GNAO1, GNAQ, GPC6, GRK5, GSN, GUCY1A2, GXYLT2, HDGFL3, HEYL, HGF, HIF3A, HK1, HMCN2, HRH1, HS3ST3A1, HS6ST2, HSPG2, HTR4, HTRA3, ICA1L, IER3, IGF1, IGF1R, IGFBP4, IGFBP5, IGFBP7, IGSF9B, IL1RAP, IL1RAPL1, INSR, IQCJ-SCHIP1, IQGAP2, ITGAV, ITGB1, ITGB8, JMJD1C, JUNB, JUP, KALRN, KAZN, KCNAB1, KCND2, KCND3, KCNIP1, KCNS3, KIAA0040, KIAA1671, KIAA1755, KIF13B, KIRREL3, KLF12, KLF7, KLHL25, KLHL29, KSR1, LDLR, LDLRAD4, LHFPL2, LHFPL6, LIMS1, LIPH, LMCD1, LMOD1, LOXL1, LOXL2, LPCAT2, LRIG1, LRRTM4, LSAMP, LTBP1, LTBP2, LTBP4, MACF1, MAMDC2, MAML3, MAN1A1, MAP1B, MAP2, MAP2K6, MAP4, MARCHF3, MAST4, MCUB, MEOX1, MEOX2, MFAP5, MFGE8, MGAT5, MGP, MGST1, MICAL2, MID1, MME, MOB3B, MOXD1, MRC2, MT-ATP6, MT-CO2, MT-CYB, MTHFR, MUSK, MXRA5, MYH10, MYH9, MYO10, MYO1D, NALF1, NAMPT, NAV1, NAV2, NAV3, NCALD, NCAM2, NCK2, NEDD9, NEGR1, NEXN, NFASC, NFATC1, NFIL3, NHS, NID2, NLGN4X, NOVA1, NOX4, NR4A1, NR4A2, NR4A3, NRG3, NRXN3, NTM, NTN4, OLFM2, OPHN1, OSBPL10, OSBPL6, OSMR, PACS1, PALLD, PALM2AKAP2, PAMR1, PAPPA, PAPSS2, PCOLCE2, PCSK5, PDE3B, PDE5A, PDGFA, PDGFC, PDLIM3, PDLIM7, PDZRN3, PDZRN4, PEAK1, PECAM1, PGAP1, PGM2L1, PHLDB1, PICALM, PID1, PIP5K1C, PITPNM2, PKNOX2, PLA2G2A, PLCB1, PLCB4, PLCXD3, PLD1, PLEKHG1, PLEKHH2, PLOD2, PLXDC2, PLXNA2, PLXNA4, PMEPA1, PNPLA7, PODN, POSTN, PPARG, PPFIBP1, PPP2R3A, PREX2, PRICKLE1, PRICKLE2, PRKAG2, PRKCE, PRR5L, PRRX1, PSD3, PTGFR, PTGFRN, PTGIR, PTGIS, PTN, PTPA, PTPRE, PTPRG, PTPRS, PTPRT, PWWP2A, PXDN, PXDNL, QSOX1, RAB31, RARRES1, RASA2, RBFOX1, RBPMS, RCSD1, REV3L, RFTN1, RFTN2, RHOBTB1, RHOBTB3, RHOJ, RIPOR3, RNF152, RNF180, ROBO1, ROR1, ROR2, RPH3AL, RPS6KA2, RUNX1, RUNX2, SAMHD1, SASH1, SCARA5, SCN7A, SDC2, SEMA3C, SEPTIN11, SEPTIN6, SERPINE1, SERPINE2, SESTD1, SEZ6L, SF3A3, SGCD, SGIP1, SH3D19, SH3PXD2B, SHROOM4, SIRPA, SLC16A12, SLC20A1, SLC20A2, SLC24A2, SLC25A12, SLC2A3, SLC35G2, SLC44A5, SLC4A7, SLCO2B1, SLIT3, SMOC2, SMURF2, SNCAIP, SOCS5, SORCS1, SOX5, SOX6, SPARC, SPECC1, SPSB1, SRPX, SRPX2, SSH1, SSH2, ST3GAL1, STK17B, STK32B, STK38L, STXBP6, SULF1, SULF2, SVIL, SYBU, SYNJ2, SYT17, SYTL2, SYTL4, TACC1, TBC1D4, TBC1D8, TC2N, TCF4, TENM1, TENM4, TET3, TGFB1, TGFB2, TGFBR2, TGFBR3, THBS2, THBS4, THSD4, THSD7A, TIMP1, TIMP3, TLE2, TLL2, TMEM108, TMEM131L, TMEM132C, TMEM217, TMEM233, TMPO, TMTC1, TMTC2, TNC, TNFAIP2, TNFRSF19, TNIK, TNS1, TNS3, TOP6BL, TPCN1, TPM1, TPST1, TRABD2B, TRHDE, TRIM9, TRIO, TRMT9B, TSHZ2, TSHZ3, TUBB6, TWIST2, UACA, UBASH3B, UBTD1, UCK2, UGDH, UNC5B, UNC5C, UST, VAV3, VEGFA, VIT, WDR1, WNK3, WWTR1, XYLT1, ZBTB16, ZBTB38, ZBTB46, ZEB1, ZFP36L2, ZHX2, ZNF331, ZNF365, ZNF704, ZNF804B, ZSWIM4
